Source: Rummagene, which extracts columns of genes from supplementary tables. Genes are given as human symbols even where the study used another organism, and not in the table's order.

Genes (15): ACVR1B, BIN1, CAV1, CMBL, DBI, GPD1, MIDEAS, PBXIP1, PCDH1, RTP4, SERINC3, SP140, SYNPO, VWA5A, WNK4
Column: Table_8.xlsx-Hoja1-Table_S8_Differentially_expressed_genes_between_goats_more_RESPO_and_less_RESPO_responsive_to_diet-induced_milk_fat_depression_MFD
Caption: and RESPO+ goats, 13 were upregulated in the RESPO+ animals and five in RESPO– (**Supplementary Table S8**)  Click here for additional data file

Genes (13): CRISP3, CRTAP, EPHA6, GABRB3, HSP90AB1, IMPDH2, MRPL27, PSTK, RPL24, RPLP0, RPS7, RPS8, TMEM126A
Column: Table_6.xlsx-Hoja1-Unnamed_10
Caption: category, 15 terms in the GO:Cellular Component category, and 37 in the pathway databases (**Supplementary Table S6**)  Click here for additional data file

Genes (10): CRTAP, HSP90AB1, IMPDH2, NDUFA1, PSTK, RPL24, RPL3, RPLP0, RPS8, TMEM126A
Column: Table_6.xlsx-Hoja1-Unnamed_11
Caption: category, 15 terms in the GO:Cellular Component category, and 37 in the pathway databases (**Supplementary Table S6**)  Click here for additional data file

Genes (8): HSP90AB1, NDUFA1, NDUFAF8, PSTK, RPL24, RPL3, RPLP0, RPS7
Column: Table_6.xlsx-Hoja1-Unnamed_12
Caption: category, 15 terms in the GO:Cellular Component category, and 37 in the pathway databases (**Supplementary Table S6**)  Click here for additional data file

Genes (7): HSP90AB1, NDUFAF8, RPL13, RPL3, RPLP0, RPS7, RPS8
Column: Table_6.xlsx-Hoja1-Unnamed_13
Caption: category, 15 terms in the GO:Cellular Component category, and 37 in the pathway databases (**Supplementary Table S6**)  Click here for additional data file

Genes (7): HTATIP2, IMPDH2, RPL13, RPL3, RPLP0, RPS7, RPS8
Column: Table_6.xlsx-Hoja1-Unnamed_14
Caption: category, 15 terms in the GO:Cellular Component category, and 37 in the pathway databases (**Supplementary Table S6**)  Click here for additional data file

Genes (5): HSP90AB1, RPL13, RPL3, RPS7, RPS8
Column: Table_6.xlsx-Hoja1-Unnamed_15
Caption: category, 15 terms in the GO:Cellular Component category, and 37 in the pathway databases (**Supplementary Table S6**)  Click here for additional data file

Genes (850): AACS, AASDH, ABCA1, ABCA3, ABCB1, ABCC1, ABCC2, ABCD3, ABCD4, ABCG1, ABHD4, ABHD5, ACACA, ACACB, ACAD8, ACADS, ACER2, ACER3, ACHE, ACO1, ACOT11, ACOT7, ACOT8, ACOX3, ACSBG1, ACSF2, ACSL5, ACSL6, ACSM5, ACTB, ADAM10, ADAM8, ADCY5, ADCY7, ADCYAP1R1, ADIPOQ, ADIPOR1, ADORA2A, AFDN, AGAP2, AGER, AGPAT3, AHCY, AHR, AIFM1, AK1, AK2, AK4, AKAP5, AKR1B1, ALAD, ALAS1, ALCAM, ALDH18A1, ALDH2, ALDH3A2, ALDH7A1, ALOX5, ANKRD33B, ANO6, ANXA1, AP2B1, AP2M1, AP2S1, AP3B1, AP3D1, AP3M2, APC, APLN, APLP2, APOBR, AQP3, ARAP1, AREG, ARL6IP5, ARPC2, ARRB1, ARRB2, ASAH1, ASAP1, ASNS, ATF3, ATF4, ATP11C, ATP1A1, ATP1B1, ATP1B3, ATP2A3, ATP2B1, ATP6AP1, ATP6AP2, ATP6V0A2, ATP6V0D2, ATP6V1D, ATP6V1G1, ATXN3, B4GALT6, BAX, BCAR1, BCAT1, BCKDHB, BCL2A1, BCL2L11, BDH1, BLOC1S1, BMAL1, BPIFB1, BPTF, BRAF, BTK, BTN1A1, C2CD5, C5AR1, CA4, CALD1, CALM2, CALM3, CAMK2G, CAMKK1, CAP1, CAT, CBL, CBLB, CBS, CCND2, CCNE2, CCNI, CCNJL, CCNL1, CCNL2, CCR4, CCR5, CCR7, CCR9, CD14, CD2, CD22, CD226, CD244, CD247, CD27, CD274, CD28, CD3D, CD3E, CD3G, CD40LG, CD44, CD5, CD53, CD6, CD63, CD68, CD69, CD74, CD79A, CD80, CD83, CD86, CD8A, CD93, CDK4, CDK5R1, CDKN1A, CDKN1B, CDS1, CDS2, CEBPB, CENPE, CERS6, CH25H, CHAC1, CHKB, CHMP1B, CIDEA, CIT, CKAP4, CLCN4, CLCN6, CLEC12A, CLEC4D, CLEC7A, CLGN, CLIC2, CLN5, CLTA, CLTB, CMPK2, CNR1, COLEC12, COPA, COQ6, COQ7, COQ9, CORO1A, COXFA4, CPT1A, CREB3, CREB5, CRELD1, CREM, CRTAM, CRTC1, CSF1, CSF1R, CSF2RB, CSF3R, CSNK2A1, CSPG5, CTNNA1, CTSB, CTSC, CTSD, CTSF, CTSH, CTSK, CTSL, CTSS, CTSZ, CTTN, CXCL12, CXCR2, CXCR3, CXCR4, CXCR6, CYLD, CYTH1, DAB2, DBN1, DBT, DCTPP1, DDC, DDIT3, DDO, DDOST, DGAT2, DGKA, DGKG, DGUOK, DHCR24, DHRS7B, DHRS9, DHX36, DLAT, DLG4, DLST, DNAJA1, DNAJA3, DNAJC1, DNM1, DNMT1, DPAGT1, DST, DSTYK, DUSP1, DUT, DYNC1I2, DYNLL2, EBPL, ECHDC1, ECHDC3, EEF1A2, EFHD1, EGR2, EHD2, EIF2AK2, EIF4E, ELANE, ELOVL5, ENPP1, EP300, EPB41, EPS15L1, ERLIN2, ESYT3, ETFDH, ETS1, F3, F5, FA2H, FAAH, FABP3, FABP5, FABP7, FADS2, FASLG, FBP1, FCER1G, FCER2, FECH, FGD4, FGFR1, FGG, FGR, FITM1, FITM2, FLT1, FLT3, FMR1, FN1, FOS, FOSB, FOSL1, FOSL2, FTL, FYN, FZD5, GAA, GAB2, GABBR1, GBF1, GCDH, GCK, GCLC, GDI1, GK5, GLA, GLIPR1, GM2A, GMNN, GMPS, GNA11, GNA14, GNAI1, GNAI2, GNB4, GNG2, GP1BA, GPAT3, GPAT4, GPD2, GPHN, GPNMB, GPX1, GRIA2, GRK1, GRK4, GRK5, GSR, GSTZ1, HAAO, HACL1, HACL2, HADH, HAUS5, HBEGF, HCLS1, HDAC2, HEXA, HGF, HILPDA, HK2, HK3, HMGN3, HPS4, HPSE, HSD17B10, HSD17B4, HSD17B8, HSP90AB1, HSPA6, HSPB8, HVCN1, HYAL1, HYAL3, HYOU1, ICAM1, ICMT, ICOSLG, IDH3B, IDH3G, IDO1, IFNGR1, IFT27, IGF2R, IGFBP1, IGFBP3, IGFBP7, IL12RB1, IL13RA1, IL15RA, IL18R1, IL1A, IL1B, IL2RB, IL2RG, IL3RA, IL6R, IL7R, IMPDH2, INHBA, INPP5D, IQGAP1, IQSEC1, IRS1, ITGA1, ITGA2, ITGA2B, ITGA4, ITGA5, ITGAE, ITGAL, ITGAX, ITGB2, ITGB3, ITGB4, ITGB6, IVD, JAG1, JAK3, JUN, KCNAB2, KCNJ2, KCTD14, KDM3A, KDR, KIF20B, KIF2A, KIF3C, KIF5C, KIT, KLF4, KLF6, KMO, KPTN, KYNU, LAG3, LAIR1, LAMP1, LAMP3, LAMTOR1, LAMTOR2, LAMTOR4, LAPTM5, LAT, LBR, LCAT, LCK, LCT, LEF1, LGALS3, LGMN, LIPA, LIPC, LIPG, LITAF, LONP2, LPCAT1, LPCAT2, LPCAT3, LPGAT1, LRAT, LRP1, LRRK2, LSM12, LYN, MAFB, MAFF, MAFG, MALT1, MAML2, MAP2, MAP2K1, MAP2K4, MAP4K1, MAP4K2, MAPK11, MAPT, MARCO, MBOAT1, MCUB, MDH1, MDH2, ME1, ME2, MEGF10, MGAM, MGLL, MGST1, MGST2, MICAL1, MMP14, MMP9, MPO, MRC1, MRC2, MREG, MSR1, MTHFD1L, MVB12B, MVD, MX1, MYH11, MYO1F, MYO5B, NAAA, NCAM1, NCEH1, NCF1, NCF2, NCF4, NCKAP1L, NDEL1, NDUFA1, NDUFA10, NDUFA13, NDUFA2, NDUFA6, NDUFA7, NDUFA8, NDUFA9, NDUFB10, NDUFB4, NDUFB7, NDUFB8, NDUFB9, NDUFC2, NDUFS2, NDUFS3, NDUFS5, NDUFS6, NDUFS7, NDUFS8, NDUFV1, NEDD4, NEU1, NFE2, NFE2L1, NFE2L2, NFIL3, NFKBIA, NGFR, NGLY1, NKX3-1, NME3, NMNAT2, NMNAT3, NMT1, NNT, NOD1, NOD2, NOTCH1, NOTCH2, NPC1, NR1H3, NR2F2, NR4A1, NR4A2, NR4A3, NRP2, NRSN2, NXPE3, OCRL, OGT, ORMDL2, ORMDL3, OSBPL11, OSBPL5, OSBPL6, OSBPL8, OSCAR, P2RY12, P4HB, PADI2, PAFAH2, PAK1, PAK4, PANK2, PARD3, PARP1, PCCA, PCNA, PCYT2, PDE4B, PDE8A, PDGFB, PDK3, PDPN, PDXK, PDZK1, PECAM1, PFKFB3, PFKM, PGAM1, PGM1, PHB2, PHOSPHO1, PICALM, PIK3CD, PIK3R5, PIK3R6, PKD2, PKM, PLA2G15, PLA2G4A, PLAC8, PLAT, PLAU, PLAUR, PLIN1, PLIN2, PLIN3, PLK2, PLPP3, PLXNC1, PML, PNRC1, POSTN, PPARG, PPARGC1A, PPARGC1B, PPT1, PREB, PRKACA, PRKAR1B, PRKCA, PRKCB, PRKCD, PRKCE, PRKCQ, PRKG2, PRKRA, PROM1, PROM2, PROX1, PRR7, PSEN2, PSMC5, PTDSS2, PTGR3, PTGS2, PTH1R, PTPMT1, PTPN6, PTPRC, PTPRS, PTS, PVR, PYGL, RAB20, RAB23, RAB25, RAB2B, RAB31, RAB32, RAB34, RAB36, RAB37, RAB38, RAB39A, RAB39B, RAB44, RAB5B, RAB7B, RAB8A, RABGEF1, RAC2, RACK1, RAP2B, RAPGEF1, RASGEF1A, RASGRP3, RBP1, RBP2, RET, RETN, RGS2, RIC1, RIDA, RNF13, ROCK1, RORA, RPA1, RPS3, RPS6KB2, RPTOR, RRAGA, RRAGC, RRM2, RTN4R, RUFY1, RUNX2, RUNX3, S100A8, S100A9, S1PR1, SCAMP1, SCAMP5, SCARB2, SDHA, SDHB, SDHC, SDS, SDSL, SEC23B, SEC61A1, SEC61A2, SELL, SELP, SEMA4D, SERPINE1, SERPINE2, SESN2, SGIP1, SGK1, SGPL1, SGPP2, SH2B2, SH3BP5, SH3KBP1, SIDT1, SIRT1, SIRT3, SKIL, SLAMF7, SLAMF8, SLC11A1, SLC15A3, SLC18A1, SLC19A1, SLC22A16, SLC22A4, SLC22A5, SLC25A13, SLC25A20, SLC26A6, SLC27A3, SLC2A3, SLC2A6, SLC31A2, SLC38A1, SLC38A7, SLC3A1, SLC44A2, SLC4A11, SLC5A6, SLC6A6, SLC6A9, SLC7A5, SLC7A6, SLC7A8, SLCO3A1, SMAD4, SMARCD3, SNAPIN, SNX9, SOAT1, SOCS3, SOD2, SORL1, SOS1, SPAG9, SPG7, SPHK1, SPN, SPP1, SPPL3, SPRY1, SQSTM1, SRA1, SRD5A1, SRGN, SRI, SSR4, STAR, STARD10, STARD5, STARD7, STAT1, STK10, STOML2, STX6, STX8, STXBP5, SURF4, SYK, SYNDIG1, SYNJ1, SYT2, SYT7, TAP2, TBC1D10C, TBC1D16, TBC1D20, TBL1X, TBXAS1, TCF7, TCF7L2, TFDP1, TGFB1, TGFBI, THBS3, TIAM1, TIAM2, TIMM17B, TIMM22, TIMP1, TKT, TLR1, TLR2, TLR4, TLR6, TLR8, TLR9, TMEM168, TMEM258, TNF, TNFAIP3, TNFRSF11A, TNFRSF13B, TNFRSF1B, TNFRSF4, TNFSF10, TNFSF13, TNFSF4, TNFSF8, TNXB, TOMM22, TOMM40, TOMM40L, TOR1A, TPH2, TPI1, TREM2, TRIP4, TRPM2, TSG101, TSPO, TWF2, TXNDC5, TYROBP, UBA52, UCP2, UNC13B, VAMP2, VDR, VGF, VNN1, VPS25, WAS, WFS1, WIPF1, WLS, WNT7B, XBP1, XDH, XRCC6, YKT6, ZDHHC2, ZSCAN2
Column: Table_3.xlsx-Hoja1-Table_S3_Milk_fat_gene_list_List_of_genes_used_for_the_overrepresentation_analysis_of_milk_fat_genes_milk_fat_genes_from_literature_and_functionally_prioritized_genes
Caption: training gene set and the functionally prioritized genes (milk fat gene list, 850 genes; **Supplementary Table S3**)  Click here for additional data file

Genes (9): ASH1L, BCAT2, CHD4, DOT1L, GCC1, NCOR2, PPRC1, SREBF1, ST3GAL1
Column: Table_7.xlsx-Hoja1-Unnamed_10
Caption: for the Molecular Function, Biological Process and Cellular Component categories, respectively, and 50 pathways (**Supplementary Table S7**)  Click here for additional data file

Genes (7): ASH1L, CHD4, GCC1, HIVEP3, NCOR2, ST3GAL1, ZNF827
Column: Table_7.xlsx-Hoja1-Unnamed_11
Caption: for the Molecular Function, Biological Process and Cellular Component categories, respectively, and 50 pathways (**Supplementary Table S7**)  Click here for additional data file

Genes (5): CHD4, DOT1L, PPRC1, ST3GAL1, ZNF827
Column: Table_7.xlsx-Hoja1-Unnamed_12
Caption: for the Molecular Function, Biological Process and Cellular Component categories, respectively, and 50 pathways (**Supplementary Table S7**)  Click here for additional data file

Genes (30): ASH1L, BCAT2, CHD4, CRISP3, CRTAP, DOT1L, EPHA6, GABRB3, GCC1, HIVEP3, HSP90AB1, HTATIP2, IMPDH2, MRPL27, NCOR2, NDUFA1, NDUFAF8, PPRC1, PSTK, RHOBTB1, RPL13, RPL24, RPL3, RPLP0, RPS7, RPS8, SREBF1, ST3GAL1, TMEM126A, ZNF827
Column: Table_5.xlsx-Hoja1-Table_S5_Differentially_expressed_genes_between_control_and_milk_fat_depression_MFD
Caption: of 45 genes were differentially expressed (Padj < 0.05) between control and MFD goats (**Supplementary Table S5**)  Click here for additional data file

Paper: PMC9798324
